Paper: PMC7487897
Source: Rummagene, which extracts columns of genes from supplementary tables. Genes are given as human symbols even where the study used another organism, and not in the table's order.

Column: 12967_2020_2498_MOESM6_ESM.xlsx-Blad1-Gene
Caption: housekeeping proteins GAPDH and TUBB, were included in the PRM spectral library (Additional file **6**)  Additional file 6. Peptides included in the PRM spectral library
Genes (47): RAB7A CKAP4 PRELP LDHA OLFM4 HSPA9 CYB5A CAPG CRIP1 SND1 MFAP4 ADH1B ASPN MUC1 MAP4 ASPH AGR2 CNN2 COMP WDR1 PALLD VCAN DCN ANXA2 NAMPT CSRP1 EEF1G TYRP1 SF3B1 STAT1 ZYX ERO1A MYOF FLNB FBLN5 CAP1 ANXA4 PABPC1 S100P PRKDC FSCN1 THBS2 ITIH1 EIF3A APOA1 LUM AOC3

Column: 12967_2020_2498_MOESM7_ESM.xlsx-Blad1-Gene
Caption: of technical replicates for each protein ranged from 3 to 23%. A total of 1**7**  Additional file 7. Peptides quantified by PRM
Genes (42): ERO1A ADH1B S100P CKAP4 MFAP4 MAP4 DCN CAP1 VCAN PRELP STAT1 OLFM4 ANXA2 ASPH CSRP1 CYB5A ITIH1 LUM PRKDC SF3B1 ANXA4 EIF3A CNN2 WDR1 HSPA9 MYOF LDHA ZYX FSCN1 NAMPT TYRP1 SND1 FBLN5 PALLD RAB7A AGR2 FLNB THBS2 CRIP1 PABPC1 AOC3 CAPG

Column: 12967_2020_Article_2498.nxml--Gene
Caption: 65 different peptides were found to be differentially expressed (q < 0.05, FC ≥ **2**)  Proteins found to be differentially expressed in the PRM analysis (q < 0.05, FC ≥ 2 or ≤ 0.5) between the distal cholangiocarcinoma samples and controlsTSP2OLFM4S100PCEAM6K1C17CNN2CTHR1HS90BTYPHS10ABITIH1ERO1ACAP1CATZSERPHCSRP1FRILSTAT1MYOFLDHAFLNBNAMPTCAPGVATAKPYM1433 THS90ACH60AL1A1CATAANXA4AOC3AGR2AK1BASBP1CYB5LUMFBLN5DERMMFAP4PGS2PRELPADH1BSODEEST1MIME
Genes (24): NAMPT ADH1B LUM MYOF MFAP4 THBS2 LDHA OLFM4 DCN AGR2 ERO1A FBLN5 PRELP ANXA4 CNN2 FLNB CSRP1 S100P CAP1 CYB5A ITIH1 AOC3 CAPG STAT1

Column: 12967_2020_2498_MOESM4_ESM.xlsx-PD_openMS_MaxQ_DEP-Unnamed_2
Caption: DEPs (q < 0.05, FC ≥ 2 or ≤ 0.5) were identified (Additional file **4**)  Additional file 4. DEPs identified by discovery LC-MS/MS using PD, MaxQuant and OpenMS
Genes (221): PABPC1 HNRNPUL2 COL6A1 LAMA5 TPP1 NUDCD2 EDF1 APOA1 ATP1B1 TYMP ADH1B C4B H2AZ1 TMEM43 HSPG2 ARF4 ARPC4 CFL1 SRSF11 MFAP4 AP2M1 VCAN DDX5 F2 ARHGAP1 RCN3 TRAP1 SH3BGRL3 SSRP1 RPL7 COL14A1 CRIP1 FSCN1 EZR TST COL6A3 S100A10 TPSAB1 PRPH DHX9 LGALS3BP CPA1 PUS7 SUCLG1 GPX2 HSPA9 GPNMB ATIC FGA MUC1 FTL FGG LDHA DYNC1H1 C4A ANXA4 ARPC1B WIPF1 LAMP1 FGB DCN COL3A1 PKM COL6A2 SRSF1 TPR USP14 CES1 LUM LIN7C CFH HSPD1 GSS AKR1C3 RPS27 ALDH1A1 DUT FAM107B CAP1 CNN2 MAPK3 TXNL1 VASP ITIH1 EEF1D DNAJB11 LAMB1 CLU LMNA FLNB HSPE1 GOT1 COL4A2 CA2 COL1A2 WDR1 VARS1 ALB CMA1 SERPINC1 CTSG AKR1C1 CTSB CANX S100A11 C3 HNRNPL MATR3 MDH2 RPS3A AMBP CAPG SULT1A4 LAMC1 GLOD4 GRIPAP1 DHX15 RHOC MECP2 S100P MT-CO2 EHD2 PML ADD3 DDAH1 APOA2 GPX1 BGN S100A7 EIF4A1 NAMPT PALLD GSTM3 RPL24 AKR1B10 YWHAZ EIF3A SLC25A5 ENSA C4BPA ITIH4 CCT3 RPS23 UQCRH DPT HSP90AA1 CORO1C COL2A1 ASPN COMP AGR2 SF3B3 CLTC CKAP4 RAB7A ASPH CAT PSAP ACTR3 SELENBP1 OLFM4 HBA1 RACK1 RPL23 MAP4 NAGK TAGLN2 FBLN5 PRKDC EIF2S1 MARCKS APCS EPRS1 HBB CCT5 PALM2AKAP2 TXNDC12 MYOF RALY COL1A1 MUC13 STAT1 SERPINH1 RRBP1 DNAJC8 HBD FHL1 COL4A1 PSMA3 PFN1 THBS2 ITGB1 ERO1A GALM CDC5L ATP6V1A PRELP RAB11B VTN CYB5A RPS4X ANXA2 CTSZ SOD3 NDUFA2 AOC3 MAPRE1 KRT17 SNX3 CA1 ZYX PRDX2 CSRP1 COL5A2 HSP90AB1 SF3B1 SND1 EEF2 OGN YWHAQ EEF1G
